Paper: PMC6612148
Source: Rummagene, which extracts columns of genes from supplementary tables. Genes are given as human symbols even where the study used another organism, and not in the table's order.

Column: 13046_2019_Article_1292.nxml--Protein
Caption: lung cancer cells, a huge number of differently phosphorylated putative CK2 substrates was found [**1**]  Major drug resistance-related proteins which have been reported as regulated by CK2 (via direct phosphorylation and/or control of the protein amount)ABCG2AKT (PKB)ARCBRD4CDC37EGFRFLIPGLI2HMGA1HSP27HSP70HSP90IKBαMDC1MRE11MRP1NF-κB p65(RelA)p53P-gpPTENSTAT3SurvivinTAp73Topoisomerase ITopoisomerase IIXRCC1XRCC4
Genes (14): ABCG2, ARC, BRD4, CDC37, EGFR, GLI2, HMGA1, HSPA1A, MDC1, MRE11, PTEN, STAT3, XRCC1, XRCC4
